Source: Rummagene, which extracts columns of genes from supplementary tables. Genes are given as human symbols even where the study used another organism, and not in the table's order.

Genes (874): AAAS, AASDH, AASS, ABCA13, ABCB11, ABCB7, ABCC12, ABHD8, ACKR3, ACO2, ACOX1, ACP4, ACSBG2, ACSS2, ACTL10, ACTL6B, ACTN2, ACTR2, ACTR3, ADAM10, ADAMDEC1, ADGRF4, ADGRG7, ADGRL1, ADH7, AFMID, AGAP4, AGBL2, AGER, AGFG1, AGO3, AGR3, AJUBA, AKIRIN2, AKR7L, ALG5, ALKBH1, ALKBH2, ALOX12B, ALOXE3, AMDHD1, AMER1, AMY2A, ANAPC10, ANG, ANKRA2, ANKRD13D, ANKRD16, ANKRD62, ANO8, ANOS1, ANXA2, ANXA4, APBA3, APH1B, APOA1, ARFGAP3, ARHGAP18, ARHGEF10L, ARHGEF39, ARIH2, ARL17A, ARPC2, ARR3, ARTN, ASB12, ASCC1, ASH1L, ASTN1, ATG5, ATOX1, ATP11A, ATP13A4, ATP23, ATP2A1, ATP2B1, ATP5MC3, ATP6V0D1, ATXN10, AZGP1, B3GLCT, BAIAP2, BBS1, BEAN1, BLID, BLOC1S1, BMP8A, BNIP1, BNIPL, BRF1, BRME1, BRWD3, BST1, BZW1, C11orf96, C13orf46, C15orf62, C1orf56, C20orf144, C3orf22, C4A, C4BPA, C4orf17, C5orf24, C6orf118, C6orf58, C8orf48, CA10, CALM3, CAP1, CAPN7, CAPN9, CAPNS1, CAPS2, CARD14, CARD18, CARD6, CARNS1, CATSPER2, CBFA2T2, CCDC120, CCDC13, CCDC169, CCDC181, CCDC183, CCDC194, CCDC27, CCDC28B, CCDC85C, CCKAR, CCL18, CCN3, CCN6, CCNB1IP1, CCNP, CCSER1, CD68, CDAN1, CDC42BPB, CDH2, CDH8, CDIN1, CDK5RAP1, CDK8, CECR2, CENATAC, CEND1, CEP295NL, CES1, CES3, CFAP210, CFAP299, CFB, CHADL, CHCHD10, CHD8, CHMP4B, CHST14, CLCN2, CLEC18B, CNIH2, CNTN5, COG1, COL16A1, COL9A1, COX6B1, COX7A2, CPNE6, CPNE9, CPT2, CRAMP1, CRB2, CRELD1, CRIPTO3, CRYZL1, CSDC2, CSF3, CSKMT, CSNK1G1, CST2, CTAG1A, CTCF, CTDSPL, CTRB2, CXorf49, CXorf49B, CYP21A2, CYP2C19, CYP2W1, CYSRT1, DAAM2, DCAF10, DCAF8L1, DCDC2B, DCLK1, DCP1A, DCST1, DCST2, DDHD1, DDX28, DDX39B, DDX51, DEFB103A, DEFB103B, DEFB129, DEMA1, DENND11, DGAT2L6, DHH, DHRS4L2, DIRAS3, DISP1, DLG4, DLG5, DLGAP1, DLK1, DNAAF8, DNAJC10, DNAJC15, DNAJC17, DNASE1L2, DNER, DNMT3B, DPF3, DPH6, DQX1, DRC10, DRC5, DYNC1I2, DYNLT2, EBLN1, EBLN2, ECE2, EEIG2, EFNA4, EFR3A, EID2B, EIF3K, EIF5B, ELF1, EMC9, EMD, EMILIN2, ENDOV, ENGASE, EP400, EPHB4, EPN3, EPX, ERICH6B, ERLN, FABP5, FAM181B, FAM186B, FAM25C, FAM43B, FAN1, FBF1, FBH1, FBXO10, FBXO16, FBXO34, FGF13, FGF14, FGFBP3, FKBPL, FOXJ1, FRA10AC1, FRG2, FRG2C, FRMD7, FRS3, FTCD, FUBP1, GABRQ, GALNT3, GALNT7, GAST, GATA1, GATD3, GBA2, GDF3, GEMIN2, GEMIN4, GGT7, GHR, GHRL, GJE1, GKN1, GLRX5, GNA11, GNE, GNG8, GOLGA6L2, GP1BA, GPI, GPR101, GPR50, GPR6, GPRASP1, GPX2, GRIA4, GRIK3, GRIN3B, GRIPAP1, GRM7, GSX2, GTF2H4, GTF2H5, GTF2IRD1, GTF3A, GTF3C6, GUCA2B, GYPC, HADHB, HAUS4, HCN3, HDAC11, HDAC8, HDHD2, HECTD4, HEMK1, HENMT1, HEXB, HGFAC, HHAT, HHATL, HIPK4, HKDC1, HMGN3, HMGN4, HMGXB3, HNF1A, HOXB3, HOXB4, HOXB6, HOXC10, HOXC5, HOXD1, HSD17B8, HSFX2, HSFX4, HSPA8, HSPB3, HSPE1, HTR3D, IER3, IFITM1, IFNA4, IFNAR1, IGDCC3, IGFBP7, IGSF5, IL17RC, IL20, IMP4, INPP5B, INS, INTS3, IQCC, ITGAV, ITGAX, IVL, JCAD, JPH4, KAZALD1, KCNK7, KCNMB2, KDELR2, KDM5B, KDR, KHDC4, KIAA1958, KLC4, KLK2, KPNA3, KRT13, KRT20, KRT3, KRT76, KRT78, KRT80, KYAT1, L3HYPDH, LACC1, LACTB2, LAMB2, LCE2B, LEMD2, LMNTD1, LOX, LPCAT4, LPO, LRRC46, LUM, LXN, LY6G5B, LY6G6D, MAB21L2, MAGEA10, MAGEB16, MAGI2, MAIP1, MAMDC2, MAMDC4, MAMSTR, MAP1LC3B2, MAPKBP1, MATN4, MBD3L2B, MBD3L3, MBIP, MBOAT2, MBTD1, MED12, METTL17, METTL27, METTL3, METTL6, MFAP1, MFSD1, MGLL, MGMT, MICA, MIEF1, MINDY4B, MINK1, MKRN3, MKS1, MLN, MMS19, MNDA, MORN4, MPP4, MRGPRX1, MROH2A, MROH5, MRPL13, MRPL44, MRPS12, MRPS6, MS4A3, MS4A8, MSH5, MSRA, MST1, MTA1, MTCH2, MTMR11, MTMR8, MUC15, MVB12A, MYH15, MYL12A, MYO18A, MYO7B, MYT1L, NAPSA, NCALD, NCBP3, NCOA4, NCOA6, NDUFAF4, NDUFB3, NDUFS3, NFKBIL1, NFS1, NGDN, NHSL2, NKX2-1, NLGN2, NLRP10, NMNAT1, NOTCH4, NOXRED1, NPC1L1, NPEPPS, NPHP3, NPIPA1, NPIPA9, NPIPB2, NPIPB7, NPIPB9, NPL, NPR2, NPRL2, NR1D1, NRL, NRM, NTAN1, NUBPL, NUTF2, NYX, ODAD1, OMP, OOSP4B, OR10A7, OR11H12, OR11H2, OR13J1, OR1D5, OR1N1, OR2M2, OR4A47, OR51A4, OR52A1, OR56B2, OR5AU1, OR5D18, OR6C2, OR8A1, OR8B8, OR9I1, OSGIN1, OTOP1, P2RX2, PACS2, PADI3, PAIP2, PAQR6, PARP2, PARP6, PARVB, PASD1, PAX7, PBDC1, PBX2, PCBP1, PCDH11Y, PCDHA8, PCDHB2, PCIF1, PCK2, PDCL3, PDGFRL, PDIA2, PDK2, PDLIM4, PEA15, PGAM4, PHF1, PIGC, PIP4P1, PIP5K1A, PKP3, PLA2G2F, PLA2R1, PLEKHB2, PLGRKT, PLS1, PLXNB1, PNCK, PNMA1, PNN, POFUT3, POGZ, POMGNT2, POMP, POMT1, POMT2, POP4, PORCN, POTEF, POU6F2, PPIP5K1, PPOX, PPT1, PPT2, PRAF2, PRAMEF26, PRAP1, PRICKLE4, PRKD1, PRMT3, PRR18, PRR23C, PRR3, PRR30, PRR36, PRRT1, PRRT3, PRSS21, PSMA2, PSMC4, PSMD1, PSMD14, PSMD8, PSME3, PSPN, QDPR, QRICH2, RAB15, RAB1A, RAB32, RAC1, RAD51D, RAD9A, RAPGEF3, RAPGEFL1, RARRES1, RASGEF1C, RASGRP3, RBCK1, RBM23, RBM6, RBP2, RCOR1, RCOR3, RFNG, RFPL1, RFPL4AL1, RGL2, RGR, RHBDL1, RIBC1, RLN2, RNF224, RNF5, RPA3, RPAIN, RPE65, RPRD1B, RPUSD2, RSAD1, RSPO3, RTF2, RTKN2, S100A14, SACK1C, SAE1, SAMD5, SAMM50, SAR1B, SART3, SAT2, SAXO2, SCAP, SCML2, SCNN1D, SEC11C, SEC14L6, SEC22A, SEC31B, SELENBP1, SEMA6C, SEPTIN4, SERPINB3, SETD2, SETD5, SETDB1, SFTPA1, SGO2, SHPK, SKIC2, SLC10A3, SLC12A2, SLC22A10, SLC23A3, SLC25A14, SLC28A2, SLC34A3, SLC35D1, SLC48A1, SLC5A2, SLC5A9, SLC6A17, SLC71A1, SMARCD3, SMDT1, SMIM5, SMURF1, SMYD4, SNURF, SNX2, SNX3, SOCS7, SOS2, SPAG16, SPAG4, SPAG8, SPATA25, SPATA2L, SPATA31D1, SPATA31D4, SPATA6, SPDYE17, SPDYE5, SPDYE9, SPECC1, SPEF1, SPEM2, SPR, SPRR1B, SRGAP2, SRGAP2B, SRP19, SRPK3, STARD3NL, STOM, STRC, STRN3, STS, SUDS3, SULT1A4, SUPV3L1, SYCE2, SYNC, SYNCRIP, SYNGAP1, TAC4, TAF1, TAF11, TAFA5, TAS1R2, TAS1R3, TAT, TBC1D20, TBC1D3B, TBC1D3D, TBX10, TCEAL2, TCF7L1, TCHP, TCTN2, TEAD3, TEAD4, TEF, TEKT4, TENT4A, TENT5B, TERB2, TET1, TEX101, TEX22, TGM1, TIGD3, TIMM23B, TIMM8A, TLCD1, TLCD3A, TLE6, TLR5, TMCO5A, TMEM151B, TMEM208, TMEM212, TMEM25, TMEM253, TMEM260, TMEM38A, TMEM39A, TMEM40, TMEM50A, TMEM59L, TMEM63A, TMEM70, TMEM8B, TMIGD1, TMIGD3, TMLHE, TMTC1, TNK1, TNNC1, TNRC6C, TP53BP1, TPTE, TRAM2, TRIM17, TRIM26, TRIM37, TRIM54, TRMT61A, TRNP1, TRPC1, TRPM8, TRPV1, TSPAN17, TSPY8, TSPY9, TSPYL2, TTBK2, TTC12, TTC21A, TTC32, TTC5, TTC9B, TTLL3, TUBB6, TULP1, TXNDC9, UBA7, UBE2J1, UBE2V2, UGT1A6, UGT1A8, ULBP1, UNC5B, UNC5CL, USP36, USP44, USP51, UXS1, VAMP1, VAMP2, VCPKMT, VEPH1, VHL, VIPAS39, VN1R5, VPS37D, VPS52, VSIG10L2, VWA7, WDR27, WDR89, WFIKKN1, WFS1, WHR1, WIF1, WIPF3, WNT3A, XPC, XPO6, XRCC3, XRCC5, YBX1, YLPM1, YWHAB, ZACN, ZBTB12, ZBTB25, ZBTB5, ZCCHC18, ZCCHC24, ZDHHC9, ZFTA, ZKSCAN4, ZMYM1, ZMYM3, ZNF133, ZNF140, ZNF174, ZNF177, ZNF212, ZNF248, ZNF274, ZNF282, ZNF311, ZNF318, ZNF322, ZNF329, ZNF337, ZNF343, ZNF385C, ZNF485, ZNF492, ZNF556, ZNF558, ZNF560, ZNF577, ZNF594, ZNF671, ZNF705B, ZNF717, ZNF723, ZNF750, ZNF783, ZNF793, ZNF84, ZNF862, ZNF91, ZSCAN23, ZSCAN5B, ZSWIM8
Column: pone.0281487.s007.xlsx-6A_Overlaps-Unnamed_1
Caption: signaling pathways that may be driven by or co-regulated with either TERT promoter mutations (**S6 Table**)  Genetic correlates with TERT promoter mutations.Genes associated with TERT promoter mutation status for the Van Allen, SKCM, PCAWG, and CCLE cohorts, and overlap of cohorts (S6A–S6E Table).(XLSX)  Click here for additional data file

Genes (29): ACTR3, ARL17A, CAPS2, CDH2, CECR2, CST2, FBF1, FBXO16, HENMT1, JPH4, KAZALD1, MORN4, MSRA, MTMR11, PDGFRL, PLEKHB2, PNCK, PRAF2, PRMT3, PRR18, RASGRP3, RBP2, RIBC1, SLC25A14, SPAG4, SPATA2L, TCTN2, TRPC1, WFIKKN1
Column: pone.0281487.s007.xlsx-6A_Overlaps-Unnamed_4

Genes (16): ACTR3, ARL17A, CDH2, CST2, HENMT1, KAZALD1, PLEKHB2, PRAF2, PRR18, RASGRP3, RBP2, SLC25A14, SPAG4, SPATA2L, TCTN2, TRPC1
Column: pone.0281487.s007.xlsx-6A_Overlaps-Unnamed_12

Genes (1959): AAAS, AADACL3, AAMP, AAR2, AARSD1, ABCB6, ABCF2, ABCF3, ABHD11, ABHD16B, ABHD17A, ABHD8, ABI1, ABO, ABRACL, ABT1, ACAA1, ACAD9, ACAP3, ACE, ACKR3, ACKR5, ACLY, ACMSD, ACO1, ACOT8, ACP4, ACSBG2, ACSM2A, ACSM4, ACSS1, ACTG1, ACTR5, ACVR2B, ACYP2, ADAM22, ADAM33, ADAMTS15, ADAMTS6, ADAMTSL3, ADAT3, ADCY6, ADCYAP1R1, ADGRD1, ADGRF3, ADGRL1, ADGRL4, ADGRV1, ADIRF, ADISSP, ADORA2A, ADRA1D, AFF1, AFMID, AHNAK, AICDA, AIRIM, AK3, AKAP6, AKAP8L, AKT2, ALDH3A2, ALG12, ALG3, ALKBH1, ALKBH2, ALKBH7, ALS2, ALYREF, AMELX, AMER1, ANAPC1, ANGEL1, ANKMY1, ANKRD23, ANKRD30BL, ANKRD37, ANKRD46, ANKRD54, ANKRD9, ANKS1A, ANKS3, ANO6, ANO8, ANP32E, ANXA8, ANXA8L1, AP2A2, AP3D1, AP3S1, AP4B1, APBA3, APBB2, APC2, APH1A, APIP, APMAP, APOBEC2, APOH, AQP1, AR, ARFIP2, ARG2, ARGFX, ARHGAP20, ARHGAP33, ARHGAP8, ARHGEF18, ARHGEF25, ARHGEF39, ARIH2, ARL6IP1, ARMC6, ARPC2, ARPP21, ASB16, ASF1A, ASF1B, ASIC4, ASPM, ASPN, ASS1, ASTN1, ASXL3, ATAD3A, ATF3, ATF7IP, ATF7IP2, ATG4D, ATP2A1, ATP2B1, ATP4A, ATP5MC1, ATP6V1B1, ATP6V1G2, ATP7B, ATRN, ATXN2L, ATXN7L3B, AURKA, AURKC, AXIN1, B3GALT6, B4GALNT4, B4GALT1, B4GAT1, BAHCC1, BAIAP3, BANF1, BARHL2, BAZ1B, BCAT2, BCHE, BCL2L2, BCL7C, BDH1, BEND3, BEX2, BFSP1, BLOC1S4, BOC, BORCS8, BRCA1, BRD10, BRF1, BRIP1, BRME1, BRMS1, BROX, BRSK1, BSN, BTBD16, BTBD2, BTBD3, BTNL9, BUB1, BYSL, C10orf105, C10orf62, C11orf24, C11orf71, C11orf98, C12orf43, C12orf75, C15orf40, C16orf46, C17orf58, C19orf25, C19orf47, C1R, C1S, C20orf204, C20orf96, C21orf58, C2orf42, C2orf78, C3orf18, C3orf22, C3orf70, C7orf25, C8orf48, C9orf57, CA9, CAAP1, CABLES2, CACNG1, CACNG7, CACTIN, CADM4, CALHM1, CALM1, CAMK1, CAMK2N1, CAND2, CAP1, CAPN11, CAPN12, CAPS2, CARD6, CASKIN1, CASP9, CAST, CATSPER2, CATSPERH, CAVIN4, CBARP, CBFA2T2, CBLC, CBR4, CBX1, CBX2, CCDC102A, CCDC107, CCDC13, CCDC157, CCDC167, CCDC170, CCDC181, CCDC186, CCDC27, CCDC47, CCDC51, CCDC54, CCDC85C, CCDC97, CCL11, CCL14, CCN5, CCNB2, CCNE1, CCNF, CCNJL, CCNL2, CCNP, CCS, CD101, CD163L1, CD177, CD207, CD209, CD320, CD34, CDAN1, CDC37, CDC37L1, CDC45, CDH5, CDH6, CDHR3, CDK20, CDK2AP2, CDK4, CDK5R2, CDK5RAP1, CDKN1B, CDKN2D, CDPF1, CEACAM7, CEL, CELA2A, CELF1, CELF3, CENPF, CENPL, CENPV, CEP131, CEP152, CEP19, CEP250, CEP89, CER1, CERS1, CFAP100, CFAP20, CFAP20DC, CFAP77, CFAP91, CFAP96, CFD, CFL1, CFTR, CGGBP1, CGNL1, CGREF1, CHCHD4, CHCHD5, CHCHD6, CHD6, CHD8, CHERP, CHID1, CHLSN, CHMP5, CHMP7, CHRFAM7A, CHRNA10, CHRND, CHST2, CHST5, CHTF18, CHTOP, CHUK, CIAO3, CILP, CIMIP6, CIP2A, CKAP2L, CLDN11, CLDN3, CLEC14A, CLEC3B, CLIC5, CLIP1, CLK2, CLPB, CLPP, CLSTN2, CLTA, CLU, CMTM7, CMYA5, CNBP, CNIH2, CNPY4, CNTLN, CNTN6, COA1, COA3, COA4, COG7, COL15A1, COL9A1, COMMD3, COMMD7, COPB2, COPS6, COTL1, COX7B2, CPLX3, CPNE1, CPNE6, CPSF4, CPSF4L, CRAMP1, CRB1, CRB2, CREB3, CRHBP, CRIP1, CRNKL1, CRYGS, CRYZL1, CSF2RA, CSNK1A1L, CSPG5, CSTA, CTNNBIP1, CTNNBL1, CTSK, CTU1, CTU2, CTXN1, CUEDC1, CUL7, CXCL14, CYB5D1, CYLD, CYP1A2, CYP24A1, CYP26C1, CYP4A11, CYP4X1, DAP, DAPK3, DARS1, DBF4B, DBX1, DCAF12L2, DCAF4L2, DCAF7, DCAF8, DCAKD, DCST2, DCTD, DCTN5, DCTPP1, DCXR, DDAH2, DDI1, DDIT4, DDN, DDX23, DDX25, DDX39B, DDX51, DDX56, DEAF1, DECR2, DENND2B, DENND4C, DENND5A, DENND6B, DEPDC1B, DFFA, DGCR2, DGKG, DHPS, DHRS9, DHX15, DHX30, DHX34, DHX35, DHX37, DHX57, DIO3, DIPK1B, DIPK2B, DIRAS2, DIS3L, DLGAP5, DLK1, DLX1, DLX2, DMAC2, DMPK, DMRT2, DMWD, DMXL1, DNA2, DNAAF8, DNAI4, DNAJB5, DNAJC11, DNAJC22, DNAJC27, DNAJC30, DNASE1, DNMT1, DNMT3A, DNMT3B, DOC2A, DOHH, DONSON, DOT1L, DPF1, DPF2, DPP4, DQX1, DRC5, DSC2, DSEL, DTD1, DTNA, DTYMK, DUS3L, DUSP21, DUSP4, DVL2, DVL3, DYSF, DZANK1, E2F1, EARS2, EBLN2, EBPL, ECE2, ECH1, ECI1, ECM2, ECSIT, EDC3, EEA1, EEF1AKMT4, EEF2KMT, EEPD1, EFNA4, EFTUD2, EID2, EID2B, EIF1AD, EIF2B4, EIF2B5, EIF2D, EIF3CL, EIF3G, EIF4EBP2, EIF4ENIF1, EIF6, ELAVL1, ELN, ELOF1, ELOVL5, ELP5, ELP6, EMC1, EMC8, EMC9, EME1, EMX2, EN1, ENDOV, ENGASE, ENHO, ENOPH1, ENTPD1, ENTPD5, ENTREP3, EP400, EPN1, EPOP, EPOR, EPS15L1, ERCC2, ERCC3, ERG28, ERGIC3, ERI3, ERLN, ERMN, ESF1, ESRP1, ESRRA, ESRRB, ESS2, ETV1, ETV2, ETV4, EVX2, EXD2, EXPH5, EXTL3, EYA2, F13A1, F8A2, FAAP100, FAM107A, FAM110C, FAM131A, FAM151B, FAM168B, FAM171A2, FAM186B, FAM220A, FAM227A, FAM234A, FAM234B, FAM240B, FAM3A, FAM43B, FAM53A, FAM78B, FAM81A, FAM86B1, FAM86B2, FAM89B, FAN1, FANCA, FANCE, FAR2, FARSA, FAU, FBL, FBXO17, FBXO25, FBXO34, FBXO45, FBXW10, FBXW11, FBXW8, FBXW9, FCHO2, FDX2, FDXR, FEM1C, FER1L5, FGD5, FGF13, FGF14, FGF16, FGF17, FGFBP3, FHAD1, FIBP, FIGNL1, FIMP1, FIZ1, FKBP10, FKBP7, FKRP, FLAD1, FLOT1, FLOT2, FLRT3, FMO2, FNBP1, FNDC5, FOLR2, FOXB2, FOXD4L3, FOXE3, FOXO3B, FOXP2, FOXRED2, FPR3, FRG2B, FRMD8, FRS3, FRY, FSCN1, FSD1, FTCD, FTSJ3, FUBP1, FUS, FZD10, FZR1, GAB3, GABARAPL1, GABBR1, GADD45GIP1, GAGE12F, GAGE12G, GALNT15, GALNT16, GAMT, GANAB, GARIN4, GAS7, GATAD1, GATD3, GCC1, GCDH, GCM1, GCN1, GCOM1, GDAP1, GDAP1L1, GEMIN4, GEMIN5, GEMIN8, GFER, GGCX, GGT7, GGTA1, GINS1, GINS2, GINS4, GIPC2, GJC1, GJC3, GLIPR1, GLRA2, GLRX3, GLRX5, GLUD1, GMCL2, GMEB2, GNA11, GNA12, GNB1L, GNG13, GNG14, GNG2, GNG7, GNG8, GNMT, GNRH2, GOLGA6B, GOLGA6C, GOSR2, GPANK1, GPC2, GPHA2, GPHRA, GPIHBP1, GPN3, GPR101, GPR135, GPR137B, GPR139, GPR183, GPR34, GPR35, GPR6, GPRC5C, GPRC6A, GPT2, GPX2, GPX4, GRAMD1A, GREB1, GRIA2, GRIA4, GRID2IP, GSS, GSTM5, GSTT4, GTF2F1, GTF3A, GTF3C3, GTSE1, GUCY1A1, GVQW3, H1-2, H2AC12, H2AC4, H2AJ, H2AZ2, H2BC11, H2BC12, H2BC12L, H2BC13, H2BW2, H3-4, H3C2, H3C4, H4C11, H4C14, H4C2, H4C3, H4C5, H4C8, HACL1, HAUS5, HAUS8, HBQ1, HCFC1, HCN3, HDAC8, HDGFL2, HDGFL3, HDHD5, HECTD4, HEMK1, HEMK2, HEY2, HIP1, HIRIP3, HLTF, HMBS, HMGCS2, HMGN5, HNF1B, HNF4G, HNRNPA2B1, HNRNPC, HNRNPDL, HNRNPH1, HNRNPL, HOOK2, HORMAD1, HOXA2, HOXA3, HOXA4, HOXA5, HOXA6, HOXA7, HOXB3, HOXB4, HOXB5, HOXB6, HOXB7, HOXB8, HOXB9, HOXC12, HOXD11, HOXD12, HOXD13, HOXD9, HPCA, HPGDS, HROB, HS3ST1, HSD3B2, HSDL1, HSFX2, HSPA1B, HSPB8, HSPBP1, HTR3E, HTRA1, HTRA3, HUNK, HYOU1, IBSP, ICA1L, ICAM5, ID2, IDH3B, IFITM5, IFNA17, IFRD2, IFT140, IFT172, IFT43, IFT70A, IGFBP2, IGFBP7, IGFL2, IGSF21, IGSF8, IHH, IL17D, IL1R1, ILF2, ILF3, IMMT, INSYN1, INTS11, INTS15, INTS9, IQCE, IQGAP1, ISCU, ISL2, ISY1, ISYNA1, ITGA9, ITGB3, ITPA, ITPKA, IWS1, JAM2, JAML, JCAD, JTB, KANK2, KANSL2, KANSL3, KAT2A, KBTBD4, KBTBD6, KBTBD7, KCNA6, KCNAB2, KCNB1, KCNC2, KCNJ4, KCNJ9, KCNK3, KCNMA1, KCNMB2, KCNN1, KCNS3, KCTD14, KCTD19, KCTD21, KDM4B, KDM4C, KDM4D, KEAP1, KHDC1, KHDRBS1, KHK, KHSRP, KIAA1217, KIAA1549, KIDINS220, KIF14, KIF18B, KIF20A, KIF22, KIR2DL4, KIRREL1, KL, KLC3, KLF15, KLHDC7A, KLHL12, KLHL14, KLHL17, KLHL22, KLHL23, KLHL26, KLHL8, KMT5C, KRI1, KRT16, KRT6B, KRT7, KRT75, KRT86, L1TD1, L3HYPDH, LAMA2, LAMTOR1, LANCL1, LAS1L, LBX2, LCLAT1, LCN6, LEFTY1, LHX2, LIG1, LILRB2, LIMA1, LIMS2, LIMS3, LIX1L, LKAAEAR1, LMAN2L, LMLN, LMNB2, LMX1A, LNX1, LOC102724594, LONP1, LOXL1, LOXL4, LPO, LRATD1, LRATD2, LRFN3, LRRC14B, LRRC24, LRRC46, LRRIQ1, LRRTM4, LSG1, LSM10, LSM12, LSM14A, LSM2, LSM4, LSM7, LTBP1, LTBP3, LTK, LYSMD1, MAB21L1, MACROD1, MACROD2, MAGEA10, MAGEF1, MAL, MALRD1, MAN1A1, MAN2A1, MANBA, MAP1LC3B2, MAP2K7, MAP3K11, MAP6D1, MAPK15, MAPK8IP3, MAPKAP1, MARCKSL1, MARS2, MAST1, MATCAP1, MATN4, MAU2, MBD3, MBD3L3, MBL2, MBOAT7, MBTD1, MCAT, MCM10, MCM7, MCM8, MCMDC2, MDFIC, MED12, MED20, MED24, MED30, MEGF8, MEN1, MESP1, METTL13, METTL22, METTL26, METTL3, METTL6, MEX3A, MFAP1, MFAP3, MFAP5, MGLL, MGST1, MICAL3, MINDY4, MIOX, MKS1, MKX, MLLT1, MMP25, MNDA, MOCS3, MOGS, MORC2, MORN4, MOSPD3, MPND, MRC1, MRM1, MRM2, MRPL10, MRPL11, MRPL14, MRPL16, MRPL17, MRPL2, MRPL23, MRPL24, MRPL28, MRPL38, MRPL4, MRPL46, MRPL55, MRPS14, MRPS23, MRPS24, MRPS26, MS4A4A, MS4A7, MSANTD2, MSH5, MSI1, MSRB1, MST1, MSTO1, MTA1, MTCL2, MTERF1, MTMR4, MTRF1, MUC19, MUC3A, MUS81, MXRA5, MYBBP1A, MYBPH, MYCBP2, MYCT1, MYDGF, MYH15, MYL3, MYOC, MYOM1, NAA40, NACC1, NACC2, NAGLU, NANP, NAPB, NAT9, NAXD, NBEA, NBEAL1, NBPF15, NBPF20, NCALD, NCAPG2, NCBP2, NCK2, NCKIPSD, NCLN, NCOA4, NCOA5, NCOA6, NCOA7, NDRG1, NDRG3, NDST4, NDUFA11, NDUFA13, NDUFB6, NDUFS2, NDUFS7, NEBL, NEK10, NEK4, NELFA, NEMP1, NEURL4, NEUROG2, NFIB, NFIL3, NFRKB, NFS1, NIPSNAP1, NKAIN1, NKAPL, NKIRAS2, NKPD1, NLRP2B, NME4, NME6, NMRAL1, NNMT, NOL4L, NOSIP, NPIPA9, NPIPB11, NPRL2, NPRL3, NPSR1, NR1I3, NR2C2AP, NR2F6, NR4A3, NR5A1, NRBF2, NRF1, NRK, NRL, NRM, NRSN2, NT5C, NT5C3B, NTHL1, NTN3, NTN4, NTPCR, NTS, NUBP2, NUDCD3, NUDT1, NUDT16, NUDT2, NUDT3, NUFIP1, NUP160, NUP214, NUP98, NXPH1, NXT1, NYAP1, OBSL1, OGDHL, OGFOD3, OGFRL1, OLFML1, OMD, OPN3, OPTN, OR10A3, OR11H2, OR12D3, OR13H1, OR13J1, OR2V1, OR4K14, OR52A1, OR6C70, OR8A1, OR8B3, OR8G3, OR8K3, ORC6, OSBPL10, OSGEP, OSR2, OSTF1, OTUB1, OTUD1, OTULINL, P2RY4, P3H4, PABPC1L, PACC1, PACS2, PACSIN3, PAF1, PAFAH1B1, PAFAH1B3, PALLD, PALMD, PAM16, PAQR6, PARM1, PARP1, PARPBP, PASK, PAXBP1, PAXIP1, PBDC1, PBLD, PCDHA13, PCED1A, PCGF2, PCGF3, PCID2, PCMTD2, PCP2, PCSK4, PCSK5, PCYOX1L, PDCD2L, PDCD7, PDCL2, PDGFRL, PDIA2, PDIA6, PDLIM1, PDLIM4, PDRG1, PDZD4, PECAM1, PECR, PEF1, PEG3, PELP1, PEMT, PES1, PET117, PEX11A, PEX11G, PEX5L, PEX6, PFDN2, PGAP2, PGLYRP1, PGPEP1, PHB1, PHC2, PHF5A, PHKG2, PHYHD1, PI16, PI4KA, PIANP, PIAS4, PIERCE2, PIF1, PIGL, PIH1D1, PIM1, PIMREG, PIP4K2B, PIP4P1, PIP5K1A, PIP5K1C, PKP1, PKP2, PLAGL2, PLAU, PLB1, PLCG1, PLEKHA1, PLGRKT, PLPP6, PLPPR2, PLPPR4, PMS2, PNCK, PNLDC1, PNMA8A, PNN, PNPLA1, PNRC1, POC1A, PODXL2, POFUT1, POGZ, POLD2, POLG2, POLR1A, POLR2D, POLR2E, POLR2H, POLR2J2, POLR2J3, POLR3K, POLRMT, POMGNT2, POMZP3, POP5, POU3F3, POU4F2, POU5F1B, POU6F2, PPAN, PPCS, PPFIA4, PPIAL4D, PPIAP60, PPIL1, PPP1R14C, PPP1R1C, PPP1R27, PPP1R3D, PPP1R9A, PPP1R9B, PPP4C, PRAF2, PRAG1, PRAMEF12, PRAMEF19, PRAP1, PRDM10, PRDM12, PRDM13, PRELP, PREX2, PRICKLE2, PRICKLE4, PRKAA2, PRKCSH, PRKD1, PRMT1, PRND, PROC, PROSER1, PRPF19, PRPF3, PRPF31, PRPSAP1, PRR36, PRRT1, PRRT3, PRSS35, PSG1, PSG11, PSG2, PSG4, PSKH1, PSMB5, PSMC3, PSMC3IP, PSMD4, PSPN, PTBP1, PTBP3, PTCD1, PTCH2, PTDSS2, PTGR3, PTPRN, PTRH2, PTTG1, PTX4, PUM1, PUS7, PVALEF, PWP2, PWWP3A, PXMP4, PYCR1, PYCR3, PYGO2, PYROXD1, QRICH2, QSOX2, QTRT1, R3HDML, RAB11FIP3, RAB13, RAB18, RAB28, RAB3GAP2, RAB43, RAB6D, RAB8A, RAD51AP2, RAD54B, RALBP1, RALY, RAMACL, RANBP3, RAP1GAP2, RARB, RASA3, RASGEF1B, RASGRF2, RAVER1, RBBP9, RBCK1, RBFOX2, RBM11, RBM14, RBM4, RBM4B, RBMX, RBMY1D, RBP7, RBPJL, RBSN, RCC1L, RCC2, RCE1, RCL1, RELA, REPS2, RET, REXO1, RFC4, RFK, RFNG, RFXANK, RGS22, RGS9BP, RHBDD3, RHBDL1, RHOJ, RIBC1, RIC1, RIC8A, RILPL1, RIMKLA, RIPK2, RNASEH1, RNASEH2A, RNF121, RNF126, RNF144B, RNF157, RNF175, RNF216, RNF224, RNF25, RNF40, RNF5, RNPS1, RORB, RPAP1, RPIA, RPRD1B, RPS6KB2, RPTN, RPTOR, RPUSD1, RRP1, RRP9, RSAD1, RSPH9, RTBDN, RTL10, RTL8A, RTN4IP1, RTP1, RUMY4, RUNDC1, RUVBL1, RXFP3, S100A11, S1PR2, SAAL1, SAC3D1, SACK1D, SAFB, SAFB2, SALL2, SAMD7, SAP130, SAR1B, SART3, SAXO2, SCAF1, SCAMP3, SCAMP5, SCAP, SCARA5, SCGB1A1, SCGB2A1, SCUBE1, SCUBE3, SDCCAG8, SDF2L1, SDHAF1, SEC13, SELENOP, SELENOV, SEMA4C, SEMA5A, SERPINA10, SERPINB7, SERTAD4, SETD4, SETD6, SETDB1, SF1, SF3B1, SFPQ, SFR1, SGCG, SGMS1, SGPL1, SGTA, SGTB, SH2D7, SH3BGRL, SH3BP5L, SH3GL1, SH3RF2, SHLD2, SHPK, SHTN1, SIN3A, SIRT3, SIRT6, SIX5, SKOR2, SLC10A4, SLC1A4, SLC22A13, SLC22A17, SLC25A1, SLC25A10, SLC25A11, SLC25A15, SLC25A22, SLC25A23, SLC25A29, SLC25A31, SLC25A39, SLC25A41, SLC29A2, SLC35A2, SLC35E2B, SLC35F4, SLC37A3, SLC39A12, SLC39A3, SLC39A7, SLC40A1, SLC4A10, SLC4A7, SLC5A2, SLC5A6, SLC67A2, SLC6A11, SLC6A14, SLC6A5, SLCO2A1, SLCO3A1, SLIT3, SLX4, SMARCA2, SMARCA4, SMARCD2, SMARCE1, SMC1A, SMG5, SMG9, SMOC2, SMPD4, SMPX, SMUG1, SMYD1, SMYD4, SMYD5, SNAI2, SNAPC3, SNCAIP, SNRNP200, SNRPA, SNRPA1, SNRPB, SNRPD2, SNTB1, SNX16, SNX17, SNX32, SNX4, SOCS7, SORBS3, SORL1, SOX10, SOX12, SOX7, SPACDR, SPATA2, SPATA25, SPATA2L, SPATA6L, SPATC1L, SPC24, SPDYE10, SPDYE12, SPDYE17, SPDYE2, SPDYE21, SPDYE2B, SPDYE3, SPDYE5, SPDYE6, SPECC1, SPEF1, SPINDOC, SPIRE2, SPMIP11, SPPL2B, SPRED2, SPRR3, SPRY4, SRARP, SRI, SRPRB, SRPX2, SRRT, SRSF1, SRSF7, SRSF9, SRXN1, SSR2, SSR4, SSRP1, SSTR2, STAT5B, STEAP4, STIL, STK11, STK31, STK36, STMN3, STRADA, STRC, STRIT1, STRN4, STS, STX10, STX12, STX6, STXBP6, STYXL1, SUDS3, SULT1B1, SUPT20HL2, SUPT4H1, SV2A, SYAP1, SYBU, SYCP2, SYK, SYMPK, SYN1, SYN2, SYNC, SYNE4, SYNGAP1, SYNPO, SYP, SYT3, SYTL2, SYVN1, TAC4, TACC2, TADA1, TADA3, TAF1, TAF11, TAF3, TAF4, TAF5L, TAF6, TAF6L, TAF7L, TAF9, TARBP2, TAS2R7, TBC1D10B, TBL2, TC2N, TCAP, TCF7L2, TCHH, TDRD1, TDRKH, TEDC2, TEN1, TET1, TEX19, TEX35, TF, TFAP4, TGIF1, TGIF2, TGM3, THAP3, THAP8, THAP9, THOP1, THSD7B, TIA1, TICRR, TIGD3, TIMM10, TIMM13, TIMM17B, TIMM29, TIMM44, TIMM8A, TIMP4, TIPIN, TJP2, TK1, TLE5, TLE6, TLR4, TM9SF1, TM9SF4, TMED1, TMED4, TMEM120A, TMEM121, TMEM129, TMEM145, TMEM150A, TMEM151A, TMEM151B, TMEM160, TMEM161A, TMEM178B, TMEM183A, TMEM186, TMEM201, TMEM213, TMEM223, TMEM229A, TMEM240, TMEM259, TMEM269, TMEM270, TMEM35A, TMEM37, TMEM39A, TMEM39B, TMEM42, TMEM50A, TMEM81, TMEM9, TMEM97, TMSB15A, TMX2, TNNI3, TNPO2, TNS4, TOMM40L, TOP3A, TOP3B, TOPAZ1, TOPBP1, TOPORS, TP53, TP53BP1, TP53RK, TPPP, TPRA1, TPRX1, TPX2, TRA2B, TRAF4, TRAIP, TRAP1, TRAPPC12, TRAPPC3L, TRIM27, TRIM37, TRIM46, TRIM5, TRIM58, TRIM60, TRIM65, TRIM71, TRIML1, TRMT1, TRMT112, TRMT2A, TRMT61A, TRNP1, TRPC1, TRPC4, TRPC4AP, TRPM3, TRPM6, TRPT1, TSC22D4, TSPAN14, TSPAN18, TSPAN7, TSR1, TSSK6, TSTD3P, TTC17, TTC21B, TTC38, TTC5, TTC9B, TTF2, TTI1, TTK, TTLL10, TTLL6, TUBG1, TUBGCP3, TUFM, TUSC2, TWIST2, TXNDC15, TXNRD1, TXNRD3, TYW1B, TZMP1, UBAP1, UBAP1L, UBAP2, UBE2B, UBE2C, UBE2O, UBE2Q1, UBE2R2, UBE3C, UBQLN4, UBXN6, UCKL1, UCN, UCP1, UFSP1, UHRF1, UHRF2, UNC5C, UNC5CL, UNG, UQCC1, UQCC3, UQCR11, UQCRC1, URGCP, UROC1, USP16, USP17L1, USP18, USP19, USP21, USP22, VAX2, VCX, VHL, VIL1, VIPR1, VMAC, VPS16, VPS26A, VPS37D, VPS41, VPS4B, VPS72, VRK2, VSTM4, VSX1, VWA3A, VWC2, WAC, WBP1L, WDR18, WDR54, WDR59, WDR83, WDR83OS, WFDC5, WFIKKN1, WHAMM, WHR1, WRAP53, WRAP73, XAB2, XAGE5, XG, XPO6, XRCC2, XRCC3, XXYLT1, XYLT2, YDJC, YIF1A, YJEFN3, YRDC, YWHAG, ZBBX, ZBTB12, ZBTB32, ZBTB37, ZBTB39, ZCCHC18, ZCCHC24, ZCCHC3, ZCCHC7, ZDHHC17, ZFAND2A, ZFP28, ZFP30, ZFP64, ZFTA, ZKSCAN2, ZKSCAN5, ZMAT5, ZMPSTE24, ZMYM1, ZMYM3, ZNF133, ZNF135, ZNF157, ZNF169, ZNF174, ZNF200, ZNF213, ZNF3, ZNF317, ZNF318, ZNF324B, ZNF337, ZNF343, ZNF385C, ZNF391, ZNF414, ZNF444, ZNF473, ZNF497, ZNF500, ZNF548, ZNF579, ZNF597, ZNF620, ZNF628, ZNF653, ZNF665, ZNF677, ZNF692, ZNF705A, ZNF705D, ZNF707, ZNF74, ZNF76, ZNF768, ZNF77, ZNF771, ZNF784, ZNF821, ZNF827, ZNG1A, ZNHIT2, ZP3, ZRANB1, ZSWIM1, ZSWIM9, ZXDC
Column: pone.0281487.s008.xlsx-7A_Overlap-Unnamed_3
Caption: driven by or co-regulated with either TERT promoter mutations (S6 Table) or TERT expression (**S7 Table**)  Genetic correlates with TERT expression.Genes associated with TERT expression in each cohort (Gide, Riaz, Van Allen, Hugo, Liu, SKCM, PCAWG, CCLE, single-cell, and Klughammer) and overlap of cohorts (S7A–S7K Table).(XLSX)  Click here for additional data file

Paper: PMC10328343 (part 1 of 2)
